Paper: PMC9251840 (part 3 of 3)
Source: Rummagene, which extracts columns of genes from supplementary tables. Genes are given as human symbols even where the study used another organism, and not in the table's order.

Column: MOL2-16-2470-s012.xlsx-notA-symbol
Caption: Table S2. Total protein amount in sequential salt fractions  Click here for additional data file
Genes (373): ABHD12, ADCY7, ADRB2, ADTRP, AFAP1, AGAP3, AGBL5, AGK, AGRN, AHNAK2, AJUBA, AKNAD1, AMOTL2, ANKRD33B, ANKRD55, ANXA2, AOPEP, APBB2, APPL2, AQP11, ARHGAP26, ARSG, ARTN, ASB7, ATOH8, ATOX1, AXL, AZIN2, BAHCC1, BCAR1, BCL3, BDKRB1, BDNF, BGLAP, BLOC1S1, BMP7, C14orf132, C1orf94, C2CD2, C2CD3, CADPS, CALD1, CALM1, CAPN13, CASS4, CCN1, CD151, CD44, CDC42EP3, CDH13, CDH5, CEBPB, CFAP20, CFAP45, CFAP57, CHAT, CIRBP, CITED4, CLDN24, CLIC5, COG6, COL15A1, COL5A3, COPS8, CPA1, CPLX2, CPNE7, CRIM1, CSDC2, CSNK1E, CSRNP1, CSRP1, CST6, CTIF, CTLA4, CTPS1, CUEDC1, CXCL8, CYFIP2, DAAM2, DAP, DBR1, DCAF5, DENND5B, DHX35, DNAAF5, DNAH5, DNAJB6, DNMBP, DOCK2, DPF3, DTX3L, DUSP1, EBI3, ECE1, ECHS1, EFHC1, EFL1, EFNA5, EHF, EIF2B2, ELF3, EML1, EML4, EPC1, ERBIN, ERC1, ESYT2, EXT1, FABP3, FAM107A, FAT1, FBN1, FCGR2A, FGF2, FIBCD1, FKBP3, FLI1, FLNB, FOXP1, FRMD6, FTH1, FYB1, FZD2, GBE1, GLI2, GNA12, GNG12, GPC1, GPRIN2, GRIK4, GRIN2A, GRK5, H3C1, H4C4, H4C8, HFM1, HLCS, HOXB7, HS6ST1, HSF2BP, ID1, IER2, IGF1, IGFBP3, IL1RAP, IL37, INO80C, INPP5D, INSIG1, IRF1, ITGA3, ITGB6, ITGBL1, ITPR3, ITPRID2, JRK, KANSL3, KCNJ1, KCNJ12, KCNJ15, KCNJ6, KCNK3, KCNMA1, KCNS1, KCNS2, KCNU1, KDM3A, KIF4B, KLF4, KLF9, KRT8, KRT80, L1CAM, LACTB, LAMA5, LAMB2, LAPTM4A, LASP1, LATS2, LDLRAP1, LFNG, LHX4, LOXL1, LOXL2, LPIN1, LPIN3, LRRC17, LTBP2, LUZP1, LYST, MAPK1IP1L, MARCHF10, MAZ, MB21D2, MED13L, MEGF6, MGAT5B, MGLL, MICAL2, MIDEAS, MLPH, MMAA, MRPL36, MRPL40, MRPS22, MTCL1, MTHFD1L, MYEOV, MYL10, MYO1E, MYOF, NANOS3, NCOR2, NDST1, NEGR1, NEK6, NFAT5, NFATC2, NFIX, NIBAN2, NMBR, NOG, NOL4L, NR2E3, NTM, NTSR1, NUAK2, NUP160, OGFRL1, OR5B2, OTOS, PACRG, PANX1, PARD6B, PARK7, PCOLCE, PDE4D, PDGFRB, PDLIM4, PHIP, PHLDA1, PI16, PIP5K1C, PKP1, PLAC1, PLB1, PLCH2, PLEC, PLEKHG4B, PLXNB2, PMEPA1, POLR2A, PPL, PPP1R3C, PPP2R2D, PREP, PRKAG2, PRKCE, PRKCH, PRNP, PRR12, PRSS23, PSCA, PSG4, PSG7, PSIP1, PTCH1, PTPA, PTX3, PXDN, QTMAN, RAD50, RAD51B, RASSF10, REELD1, RGS3, RHBDF1, RHOB, RHOBTB3, ROCK2, RPL22L1, RPL5, RPS6KA1, RRAS2, RUNX2, S100A11, S100A16, SAMD12, SAMD4A, SATB2, SAV1, SBSPON, SCNN1A, SDK1, SEC22B, SELPLG, SEPTIN9, SERPINA3, SERPINB2, SERPINE1, SETD7, SFR1, SH3BP4, SH3GLB1, SH3TC1, SHARPIN, SIRT1, SLC2A1, SLC35D4, SMAD3, SMAD6, SMURF2, SOCS2, SORCS2, SP3, SPRY2, SRGAP1, SSUH2, STK40, STX1A, STX3, STX6, SUSD1, SYNJ2, SYNPO, SYT16, TBC1D12, TBC1D2, TCF7L2, TENM3, TEX48, TGFB2, TGM4, THBS1, THY1, TLN1, TLN2, TMEM222, TMEM242, TMEM255B, TMEM63C, TNFRSF1A, TNFSF18, TOP1, TRERF1, TRIM8, TRIO, TRIP6, TRNP1, TSC1, TSLIG3B, TSPAN14, TSPAN2, TSPAN4, TTC21B, TTC7A, TTLL11, TUNAR, TWIST2, UACA, UCN2, UPK2, UQCRHL, VAPA, VEGFC, VIT, VPS53, WDR38, WNT7B, XXYLT1, YWHAE, ZFP36L1

Column: MOL2-16-2470-s012.xlsx-notB-symbol
Caption: Table S2. Total protein amount in sequential salt fractions  Click here for additional data file
Genes (230): AAR2, ABHD16B, ACO2, ACTL7B, ADAM33, ADAMTS2, ADRB2, AHRR, ANKRD11, ANKRD55, APOLD1, ARHGAP28, ASAP1, ASPSCR1, ATF7IP, BCAR3, BIN1, BMP7, BRI3, BTD, CALM1, CASS4, CBX4, CBX7, CCDC71, CCN2, CCT5, CDA, CDC42EP4, CDH18, CDKN2C, CFL1, CFLAR, CLCF1, CNBP, COA1, COL16A1, COL6A2, CPA5, CRELD2, CSNK1D, CXXC5, DAP, DENND2A, DIS3L, DLX1, DNAH5, DUSP5, DUSP7, DYNC2I2, EFHD2, EHD1, EIF4B, ELOVL6, EML1, ENO3, ERGIC1, ETV3L, EXD3, EXOC3, EXT1, FBLN1, FBLN2, FCMR, FERMT3, FOSL2, FOXK2, FOXL1, G3BP1, GADD45A, GALNT15, GAS7, GJA10, GLI2, GLIS3, GNAI2, GPC1, GPSM1, GRHL2, GRIK4, H3-3B, HDAC7, HELZ2, HEXIM2, HIVEP3, HPCAL1, HRH1, HS6ST1, HYI, IER2, IFITM1, IGFBP1, IL37, IL6ST, IPO7, IRAG1, IRF1, ITPR3, KAZN, KCNMA1, KRT7, KRT78, KRT79, LGALS3, LIMK1, LIPC, LPAR1, LTBR, MED24, MICAL2, MICALL1, MLPH, MMP2, MRPL36, MSL1, MST1, MUC1, MUC5AC, MUSK, MYH9, MYL12A, MYL9, MYLK, MYO18A, NABP1, NANOS1, NCOR2, NDST1, NECTIN1, NEGR1, NFAM1, NOL4L, NOP53, NPPB, NRG2, NRXN3, NSD1, NTM, OSBPL5, P2RX6, P2RY6, PABPN1, PATZ1, PAX8, PCBP3, PCNX1, PEAR1, PIK3R5, PITPNM3, PJVK, PKDCC, PKNOX2, PKP3, PLCXD1, PLEC, PLS3, PLXND1, PPCDC, PPIF, PPP1R8, PRCC, PRKAG2, PRR5L, PTBP2, PTK2, PTMA, PTPA, PTPRN2, RAB31, RASD2, RCAN1, RCN1, REELD1, RGS6, RIPOR3, RPL17, RPL3, RTEL1, RYBP, S100A2, SAMD9, SARDH, SBF2, SDC1, SEPTIN10, SETD1A, SFSWAP, SH3BP4, SHISAL1, SLC7A5, SMAD3, SMOX, SOCS3, SOX15, SP100, SSRP1, STAMBPL1, STK40, STX8, SYNJ2, TAGLN, TAGLN2, TAS2R1, TEAD3, TEX22, TIMP3, TLN2, TM9SF4, TOR4A, TRA2B, TRIB1, TRIO, TRIP10, TTC7A, TXN2, TXNRD2, VAC14, VEPH1, WASHC2C, WNT7B, XDH, YWHAQ, ZC3H11A, ZDHHC11B, ZFP36L1, ZFP62, ZMIZ1, ZNF469, ZNF488, ZNF827

Column: MOL2-16-2470-s012.xlsx-notC-symbol
Caption: Table S2. Total protein amount in sequential salt fractions  Click here for additional data file
Genes (40): ACTG1, AHRR, ANKRD37, ARPC4, ATXN2L, B4GALNT4, BICRAL, CAVIN3, CHSY1, CRACR2B, CTDSP1, EGFR, EPS8L3, FBXW4, FJX1, H3Y2, HNRNPH3, L3MBTL1, LRRC8A, MCAT, MEGF9, NFIC, PCIF1, PIM3, PKP3, PLAGL2, RPL12, RPL27A, SEPTIN9, SERPINH1, SLC2A10, SP1, TENT4A, TNIK, TPM1, UBE2V1, UNKL, VAPB, ZNF488, ZNF92

Column: MOL2-16-2470-s012.xlsx-notD-symbol
Caption: Table S2. Total protein amount in sequential salt fractions  Click here for additional data file
Genes (602): ABCA4, ABTB2, ACKR3, ACSBG1, ACTBL2, ACTL7B, ACTN1, ACVR1, ADAM12, ADAM19, ADAM8, ADAMTS12, ADAMTS16, ADAMTS2, ADGRG6, ADGRL4, ADRA1B, ADRB2, AGPAT4, AGTPBP1, AHDC1, AHR, AK5, AKAP6, ALG10B, AMPD3, ANKH, ANKMY2, ANKRD1, ANKRD2, ANKRD28, ANKRD33B, ANKRD60, ANKS1B, ANO6, ANXA2, APCS, ARHGAP26, ARHGAP29, ARHGAP40, ARID1B, ARNT2, ARSJ, ASAH2, ASAP1, ASAP2, ASB5, ASIC2, ATF3, ATG101, ATG14, ATG7, ATP2B4, ATR, ATXN1, ATXN7L1, BAG3, BCAR3, BCL2L1, BCL9, BEND5, BET1, BICC1, BMAL1, BMF, BMP4, BMP5, BMP7, BMPER, C5orf58, CAB39, CACNG2, CADM1, CALM2, CAMK2G, CAPN2, CAV2, CBLN1, CCDC112, CCDC71L, CCDC80, CCL20, CCR1, CD36, CD44, CD8B2, CDC42EP3, CDH2, CDH4, CDHR3, CDIN1, CDKN3, CDRT4, CEP112, CEP152, CFAP95, CFDP1, CFTR, CHCHD6, CHD6, CHN1, CIMIP1, CLDN16, CLEC16A, CLK4, CLMN, CLMP, CMBL, CNTN5, CNTNAP3, COBL, COL12A1, COL6A1, COL6A3, COL8A1, COLEC12, COLGALT2, COX4I2, CPQ, CRACDL, CREB1, CREB3L2, CREB5, CREBBP, CRIM1, CRISPLD2, CSF2, CSNK2A3, CSRNP1, CST5, CTIF, CTNNA1, CTNND2, CUEDC1, CYB5B, CYP24A1, CYP2E1, DAAM1, DAP, DCBLD2, DCPS, DCUN1D4, DDAH1, DDX20, DENND2B, DENND5B, DHRS9, DKK1, DLGAP1, DNAH5, DNM3, DOCK10, DOK5, DPF3, DRC10, DRD1, DRD2, DYNC2H1, DYNLRB1, DYNLRB2, DYSF, EBF1, EDIL3, EDN2, EGLN3, EHF, EMB, EN1, EREG, ESRRB, ETS1, EVA1A, EVL, EXOC6, EXOSC7, FAM241A, FAM25C, FAM50B, FAT1, FAT3, FBN1, FBN2, FBXO9, FCHO2, FGF18, FGF5, FH, FILIP1L, FJX1, FKBP1A, FOXI1, FOXN3, FOXS1, FRMD6, FSTL3, GALNT2, GARIN4, GARNL3, GAS7, GDF6, GFPT1, GJA1, GLI2, GLRA1, GNAQ, GOT1, GPAT3, GPR37L1, GPR84, GPRIN3, GRIA1, GRIK4, GRIN2A, GSE1, GSK3B, GSN, GTF2F2, GTF3C1, GUCY1A2, HDAC9, HGH1, HHAT, HHIPL2, HIVEP2, HLF, HLX, HM13, HMCN2, HPS1, HPX, HRH1, HTATIP2, HTR1B, HTRA1, ICE1, IGF2BP2, IL16, IL1R1, IL7R, ILDR2, INHBA, INPP5A, INSYN2B, IPMK, IPO4, IQCJ-SCHIP1, IRS1, ITGA11, ITGB5, ITGB6, JADE2, JPT2, KCNB1, KCNH7, KCNJ15, KCNMA1, KCNMB2, KCNQ1, KCNS1, KCNS3, KDM1A, KIAA1755, KICS2, KIF6, KIT, KLF4, KRT32, KRT8, KTN1, LAMB1, LBR, LDLRAD3, LGR6, LHX4, LHX8, LIMD1, LMCD1, LMNA, LMNTD1, LOC389831, LOXL4, LPCAT1, LPCAT2, LRATD2, LRRC4C, LSP1, LTBP2, LURAP1L, LYPLAL1, MAD1L1, MAML2, MAP3K7CL, MAP4K5, MAPK13, MARCHF1, MARCHF10, MAT2B, MB21D2, ME3, MEAK7, MED10, MED12L, MET, MGAT4C, MICAL2, MIDEAS, MLN, MMP16, MROH8, MTCL1, MTHFD2L, MTNR1B, MUSK, MYL10, MYLK, MYO18A, MYO1E, MYO6, MYPN, MYSM1, NANOS1, NAV1, NAV2, NCKAP5, NCOR2, NECTIN1, NEDD4, NEDD9, NEK10, NEK6, NFATC2, NFIB, NIBAN2, NKAIN2, NMD3, NMNAT3, NMT2, NNMT, NOX3, NPAS2, NPHP1, NPLOC4, NR3C1, NRN1, NRXN2, NRXN3, NSMAF, NTM, NTPCR, NUAK1, NUDT4B, OLFML2B, OPCML, OPN4, OR4C46, OR4N2, OR51B6, OSR1, PACRG, PALLD, PALM2AKAP2, PAMR1, PAPPA, PARVA, PAX8, PC, PCMTD2, PCNX2, PDCD6, PDE1C, PDE4D, PDE4DIP, PDGFC, PECAM1, PEX14, PGPEP1, PGPEP1L, PGRMC2, PHC2, PHF21B, PIEZO1, PIEZO2, PIK3AP1, PIK3CB, PKD1L1, PKIG, PLAC8, PLCB4, PLCG1, PLEC, PLEKHG4, PLEKHS1, PLGLB2, PLPP4, PLS1, PMEPA1, PODXL, PPFIBP2, PPL, PPM1H, PPP2R2B, PRDM10, PRDM15, PREX1, PRKCE, PRKCH, PRMT3, PRNP, PROS1, PRR5L, PRUNE2, PTPN1, PTPRK, PTPRM, PTPRN, PTPRQ, PXDC1, PXN, RAB31, RAD18, RAD51B, RAG1, RALY, RARA, RASA4B, RASAL2, RBMS1, RBPJ, RCSD1, REEP3, RERE, RFC1, RGL1, RGS20, RHBDL3, RIC8B, RIMS1, RIN2, RIN3, RIPK4, ROCK1, ROR1, RPL10A, RPL37A, RTN4, RUFY4, RUNX1, RXRA, SAMD12, SBF2, SCG2, SCUBE1, SDR9C7, SEC16B, SEMA3C, SEMA3D, SEMA5A, SEPTIN9, SH3BP4, SH3PXD2B, SH3RF1, SH3RF2, SH3TC2, SIPA1L2, SLC12A8, SLC13A4, SLC16A12, SLC22A5, SLC24A2, SLC2A2, SLC38A1, SLC4A7, SLC9A8, SLCO3A1, SLCO4A1, SLFN12, SLIT2, SLIT3, SMAD3, SMAD7, SMG6, SMYD3, SNTG1, SNX19, SPEF2, SPIN4, SPOCK1, SPON1, SPP2, SRFBP1, SRGAP1, SSBP2, SSTR4, SSUH2, ST3GAL2, ST3GAL5, ST6GAL2, ST7, STK32B, STN1, SUGCT, SULT1C4, SYN2, SYNC, SYNE1, SYNJ2, SYNPO, SYTL2, TAB2, TACC2, TAF1B, TANC2, TARS1, TAS2R1, TBC1D23, TBPL2, TBX3, TBXAS1, TCF7L2, TCFL5, TEAD1, TEX35, TGFBI, TGFBR3, TGM2, THADA, THRB, THY1, TIAM1, TIMP3, TJP2, TLE4, TLL1, TLN2, TMEM132D, TMEM200A, TMEM245, TMEM248, TMEM64, TMPRSS15, TMTC1, TMTC3, TNC, TNFRSF11B, TNFSF18, TNFSF4, TNFSF8, TNS4, TOP1, TOX2, TPST1, TRIB1, TRIM33, TRIM44, TRIM45, TRIO, TRPC6, TRPM8, TSN, TSPAN9, TTC23, TTC9, TXN2, TXNRD1, UBAP2, UBE2QL1, UCK2, UPP1, USH2A, USP40, UTRN, VAT1L, VDR, VEPH1, VGLL4, VPS13D, VPS37C, VWA5B1, VXN, WBP1L, WDR70, WFDC3, WLS, WNT16, WNT5A, WT1, XDH, YAE1, YTHDF3, ZBTB18, ZBTB20, ZBTB38, ZDHHC11B, ZHX2, ZMYND8, ZNF365, ZNF385D, ZNF462, ZNF608, ZNF716, ZNF827, ZSCAN25

Column: MOL2-16-2470-s012.xlsx-inAll-symbol
Caption: Table S2. Total protein amount in sequential salt fractions  Click here for additional data file
Genes (295): ABCC3, ABHD2, ACAA2, ACSBG1, ACTL7B, ACTN1, ADAM12, ADAM33, ADAMTS15, ADAMTS16, ADAMTS2, ADM, ADORA2B, AFAP1, AHDC1, AHNAK2, AHRR, AJAP1, AJUBA, ALDH8A1, ANKRD1, ANKRD33B, ANO1, ANXA8, ARFRP1, ARHGAP26, ARSI, ASAP1, ASAP2, ASB1, ASXL1, ATP6V0A1, B3GNT7, BAG3, BASP1, BCAR1, BCL2L1, BCL3, BCL9L, BDKRB1, BIN1, BMAL1, BMP7, BNC1, BNC2, BTBD19, BTD, C11orf68, C11orf91, C14orf132, C1orf94, CARD10, CBX4, CCDC57, CCDC85C, CCDC9B, CD248, CD44, CD9, CDH13, CDH4, CHSY1, CLIP2, CMKLR1, COL16A1, COL5A1, COL6A3, COL7A1, COL9A3, COPB1, COPS8, COTL1, CPA5, CREB3L1, CTCFL, CUEDC1, CYTH4, DAP, DEAF1, DIO2, DLGAP4, DNAH5, DNER, DPF3, DUSP5, DYNLRB2, EGFR, EHF, EIF3F, EIF5, ELFN2, EML1, EPB41L2, EPHA2, ETS1, EXOC3L4, FABP6, FAHD2A, FGF1, FHL2, FLT4, FOSL1, GADD45A, GADD45B, GIP, GMPR, GYG1, HBEGF, HCFC1R1, HEG1, HIVEP3, HLX, HNRNPK, HOXC13, HPCAL1, HRCT1, HRH1, HTRA1, ICE1, IER5L, INPP4B, IRAG1, ITGA11, JAZF1, JDP2, JPH2, KAZALD1, KCNB1, KCNIP3, KCNMA1, KIAA1549, KIAA1755, KIFC3, KMT2E, KRT18, KRT7, KRT80, KRT86, LAPTM4A, LHX2, LIF, LITAF, LMNA, LSAMP, LSP1, LTBP2, LY6K, MAFB, MALL, MAML2, MAP10, MARCHF4, MARCHF6, MB, MDGA1, ME3, MFNG, MGAT5B, MGLL, MICAL2, MIDN, MLPH, MMP17, MORF4L1, MRPL33, MRPL36, MRPS10, MT2A, MTCL2, MUC5AC, MYEOV, MYH9, MYLK, NAA20, NCOR2, NDUFS6, NEK6, NFATC2, NFIB, NFIX, NGEF, NIBAN2, NOL4L, NT5E, NTM, NTSR1, NUCKS1, NXN, PAQR5, PARVA, PDCD1LG2, PEMT, PEX26, PHLDA1, PHLDB2, PIEZO2, PIP5K1C, PLA2G6, PLB1, PLCD3, PLEC, PLEKHA6, PLEKHG4B, PLXDC1, PODXL, PPP1R12B, PPP1R9B, PPP2R2D, PREX1, PRKCH, PSCA, PSG2, PTGS1, PXN, RAD50, RAD51B, RASA4B, RASGRF1, RBM39, RBPJ, RGS3, RIN3, RMI2, RRAD, RUNX2, RXFP2, SAMD4A, SAP30BP, SARDH, SDC4, SEMA3B, SEMA5A, SEMA7A, SERPINH1, SEZ6L, SH2B3, SH3BP4, SH3TC2, SHANK2, SHB, SHISAL1, SLC12A8, SLC25A51, SLC38A6, SLCO4A1, SMAD2, SMAD3, SMNDC1, SMURF2, SNAI1, SOCS3, SOD3, SOX11, SPC24, SSBP2, SSPN, ST3GAL3, ST8SIA1, STK40, STPG4, SUSD1, SYNDIG1, TAGLN2, TANC1, TENT5B, TFAP2C, TGFBI, TGM6, THBS2, TIMP2, TIMP3, TLN2, TMEM270, TNFRSF12A, TOP2B, TOX2, TRIM56, TRIO, TRIOBP, TSPAN2, TUBGCP2, UQCC1, VAC14, VANGL1, YWHAZ, ZBTB18, ZDHHC7, ZHX3, ZMIZ1, ZMYND8, ZNF217, ZNF335, ZNF341, ZNF423, ZNF469

Column: MOL2-16-2470-s011.xlsx-Summary-Unnamed_0
Caption: Fig. S4. BRD4 expression, degradation and co‐immunoprecipitation  Click here for additional data file
Genes (30): ACTL6A, ACTL6B, ARID1A, ARID1B, ARID2, BCL7A, BCL7B, BCL7C, BICRA, BICRAL, BRD2, BRD3, BRD4, BRD7, BRD9, BRDT, DPF2, DPF3, PHF10, SMARCA2, SMARCA4, SMARCB1, SMARCC1, SMARCC2, SMARCD1, SMARCD2, SMARCD3, SMARCE1, SS18, SS18L1

Column: MOL2-16-2470-s011.xlsx-Summary-GeneName; MOL2-16-2470-s011.xlsx-MLSRC1-Unnamed_1; MOL2-16-2470-s011.xlsx-MLSRC2-Unnamed_1; MOL2-16-2470-s011.xlsx-MLS1-Unnamed_1; MOL2-16-2470-s011.xlsx-MLS2-Unnamed_1; and 1 more
Caption: Fig. S4. BRD4 expression, degradation and co‐immunoprecipitation  Click here for additional data file
Genes (32): ACTL6A, ACTL6B, ARID1A, ARID1B, ARID2, BCL7A, BCL7B, BCL7C, BICRA, BICRAL, BRD2, BRD3, BRD4, BRD7, BRD9, BRDT, DPF1, DPF2, DPF3, PBRM1, PHF10, SMARCA2, SMARCA4, SMARCB1, SMARCC1, SMARCC2, SMARCD1, SMARCD2, SMARCD3, SMARCE1, SS18, SS18L1
